Gene lists read by software from the paper's tables and supplementary files (Rummagene). Names were converted to human gene symbols, whatever the organism studied; row order is not kept.

Genes (7): DCT, HERC2, MC1R, OCA2, SLC24A5, SLC45A2, SRY
Column: bjmg-2026-0008-supplementary_materials.pdf-4-gene_or_target

Paper: PMC13667942
